Paper: PMC11890257
Gene lists read by software from the paper's tables and supplementary files (Rummagene). Names were converted to human gene symbols, whatever the organism studied; row order is not kept.

Column: 10565_2025_10001_MOESM4_ESM.docx-4-Name; 10565_2025_10001_MOESM4_ESM.docx-6-Name
Genes (5): CSF1R, JAK2, MMP9, PTGS2, STAT3
